Paper: PMC7295769
Gene lists read by software from the paper's tables and supplementary files (Rummagene). Names were converted to human gene symbols, whatever the organism studied; row order is not kept.

Column: 41598_2020_Article_66721.nxml--gene_symbol
Caption: TEAD motif in their promoter regions by qrtPCR. ART3, COX7B, FH1, LMO7, NDUFA5, NDUFS4, NR1D**2**  Comparison of microarray findings in cohort one with qPCR results in cohort 2ART3COX7BFH1LMO7NDUFA5NDUFS4NR1D2PAIP2PDHBPMPCBSDHDTJP1YWHAE
Genes (13): ART3 COX7B FLNB LMO7 NDUFA5 NDUFS4 NR1D2 PAIP2 PDHB PMPCB SDHD TJP1 YWHAE

Column: 41598_2020_66721_MOESM3_ESM.xlsx-SigMRNA2W_Thoracotomy-Unnamed_1
Caption: Supplementary Table 1
Genes (133): ABCC9 ABCD3 ACADSB AFF1 AGTRAP AHCYL1 AIFM1 ALDH6A1 ANKRD17 APIP APRT ART3 ATP13A2 ATP5F1A ATP5MK ATP5PB B3GALT1 BCAS2 CBX1 CHMP2A CIART CLASP1 CLYBL COG1 COMMD1 COP1 COQ4 COX6C COX7B CYCS CYFIP2 DAZAP2 DBNDD2 DDT DLD DNAJB4 DRAM2 ECI2 EIF3G EIF4G2 ENTPD5 ETFDH FIG4 FLNB GABRA1 GLRX2 GLRX3 HADH HADHB HNRNPA2B1 HUWE1 IDH3A INSL6 JAK1 JAM2 KIF1C KTN1 LAPTM4B LIAS LMO7 LRPPRC LRRC39 MCCC1 MDH1 MRPL13 MRPL39 MSL2 MT-ATP6 MT-CO2 MT-ND4L MTERF2 MTERF3 MTIF3 NACA NAMPT NDUFA5 NDUFAF2 NDUFB4 NDUFB5 NDUFB9 NDUFS4 NFKBIA NFU1 NME7 NOCT NOP53 NR1D2 OGN OSBP OSBPL1A OSBPL8 PAFAH1B1 PAIP2 PALLD PCCB PCGF1 PCMT1 PDHB PMPCB POLR2G PPA2 PPIP5K2 PPL PPM1K PPP1R14C PRKD1 PUF60 R3HDM2 RASSF3 RBM42 RHOB RPS3A RWDD4 RYR3 SARAF SCHIP1 SDHD SEC11C SELENOK SELENOP SETD1A SETX SKP2 SNX3 SORBS1 SQOR TANC1 TJP1 TM9SF2 TMEM208 VBP1 YTHDF3 ZNFX1
